Paper: PMC12519212
Gene lists read by software from the paper's tables and supplementary files (Rummagene). Names were converted to human gene symbols, whatever the organism studied; row order is not kept.

Column: pnas.2508237122.sd02.xlsx-Upstream_Regulators-Unnamed_2
Genes (171): ABCA1 ACACB ACTG1 AGTR2 ALDH2 ALDH3A2 AMER1 ANG APBB1 APOE AR ARG2 ARID3A ASCC3 ASS1 ATF5 ATOH1 ATOH7 ATP7B BACH1 BCL6 BLOC1S6 BMP7 BMPR1A CA9 CAB39L CD5 CEMIP CH25H CLCF1 CLEC10A CLOCK CLU COPS7B CREB1 CXCR1 CYP51A1 CYP7A1 DDAH1 DDIT3 DICER1 DYRK1B E2F4 EIF6 ELAVL1 EPO ESRRB ETV5 FABP2 FAM120A FANCG FBXL20 FDFT1 FGF9 FMR1 FREY1 GATA3 GFER GMNN GNB3 GNL3L GRIN2A GTF2H4 HADH HAX1 HDAC1 HELLS HIPK1 HMGA1 HMGB1 HUWE1 IDO1 IFI16 IFNG IGBP1 IGF1R IKBKB IL1R1 IL2 IL24 IL32 IL5 INHBA INSIG2 INSR IRF1 IRS2 ITCH JAK3 LAPTM4B LCAT LILRB3 LIPE MAP3K8 MAP4K4 MAPK14 MBOAT7 MBTPS1 MED13 MPZ MTBP MYCL NDRG2 NF1 NR0B1 NR1H2 NR1I3 NRF1 NSD2 OGT OSMR P2RY2 PAWR PDE8A PDZK1IP1 PEX5L PLAA PML PMVK POMC PPP2R1A PRKAA2 PSMD10 PTEN PTN PTPRT RAB2A RARG RBP1 RETN REV1 RICTOR RIPK2 RNF139 SACK1A SCAP SHBG SIN3B SLC25A4 SLC7A5 SMAD4 SNX27 SOAT1 SOCS2 SOX1 SOX3 SPRING1 SREBF1 SREBF2 STAT3 STK24 STRA6 SUPT5H SYVN1 TAS1R3 TDO2 TFRC TGS1 THOC1 THRSP TIAL1 TP53 TPT1 TRAIP TRIM2 TRIM24 TSC1 UCHL3 UQCC3 USF1 ZNF32

Column: pnas.2508237122.sd02.xlsx-Analysis_Ready_Molecules-Unnamed_1
Genes (621): AASDH ABHD17B ACAA1 ACAA2 ACBD5 ACBD6 ACD ACLY ADIPOR1 ADK AFDN AFF4 AGK AGO1 AGRN AIF1L AKR1B1 AKTIP ALAS1 ALCAM ALDH6A1 ANGEL2 ANK3 ANKRD28 ANO6 ANXA4 AP2B1 AP3D1 AP3M1 AP4M1 APAF1 APP ARFRP1 ARHGAP19 ARID2 ARIH2 ARL2BP ARMC1 ARMH3 ARPC3 ARPP19 ASCC1 ASCC2 ATAD3B ATG16L1 ATG2A ATP5F1C ATP5F1D ATP5ME ATP5MK ATP6V0A2 ATP6V1B2 ATP6V1D ATP7A ATXN2 B3GAT3 BANF1 BASP1 BAX BIRC6 BLOC1S4 BLTP1 BORCS6 BRI3BP BRK1 BTAF1 C11orf98 C15orf40 CA13 CAB39 CACYBP CAD CALCOCO1 CALD1 CAMSAP3 CAND1 CARHSP1 CBFB CCAR1 CCDC18 CCDC25 CCDC8 CCDC86 CCDC88A CCDC9 CCDC93 CCNB2 CCP110 CD59 CDIN1 CDK4 CDYL CENPI CENPQ CEP131 CEP135 CEP97 CERS2 CETN2 CFAP97 CHMP1A CLASP2 CLGN CLPB CLPTM1L CLSTN3 CLU CMC1 CMTM6 CNOT4 CNPY3 COBL COBLL1 COL12A1 COMMD7 COPS7A CORO1B COTL1 COX5B COX6C COX7A2L CRTC2 CSNK1G3 CSTF3 CTBP2 CTSZ CUL4B CYB5A DCAF10 DCP1B DCTN6 DDB1 DDT DDX11 DDX19B DDX41 DDX42 DDX6 DEGS1 DENND11 DERL1 DHPS DHX29 DHX30 DHX36 DHX37 DIABLO DIMT1 DLG2 DMBT1 DNA2 DNAAF10 DNAJA2 DNAJC7 DOP1A DPAGT1 DPY19L1 DSG1 DUS2 DVL2 DYNC1LI1 EARS2 EEF1A1 EEF1AKMT4-ECE2 EEF1E1 EFCAB14 EHMT1 EIF4A3 EIF4E2 EIF4EBP1 EIPR1 ELMO2 ELMOD2 ELOVL5 EMB EMC1 EMC2 EMC7 ENOX1 ENY2 EPB41L3 EPB41L4B EPHA7 EPN1 EPS8 ERAL1 ERCC6 ERLEC1 EXOC7 EXOC8 F2RL1 FAAH FAF1 FAM107B FAM120B FAM174B FAM241B FAM32A FAM50A FAR1 FASN FASTKD5 FAU FBXL20 FDFT1 FDPS FLNB FMNL1 FREM2 FSCN1 FXN FXR2 FZD6 GALE GAP43 GARRE1 GAS2L3 GCLC GCLM GDI1 GEMIN2 GGPS1 GIPC1 GKAP1 GLDC GLIPR2 GLUL GMPPB GNA11 GNAQ GNG12 GNPDA2 GOLGA5 GORAB GPAT4 GPATCH4 GPATCH8 GPBP1 GPC4 GPD2 GPKOW GRAMD1A GSE1 GTF3C4 HEATR3 HES1 HID1 HLTF HMGB1 HMGCR HMGXB4 HNRNPU HOOK2 HPS6 HYDIN IDH2 IFT172 IFT70A IFT88 IKBKG IKZF5 INO80 INO80E INPP4A INTS6 INTS7 KATNA1 KIFBP KIFC1 KNL1 KRT16 KRT6C KTN1 L2HGDH LAP3 LDAH LGALS8 LIMD2 LIMS1 LNPEP LTV1 LUC7L MAGED1 MAGI3 MAML1 MANF MAP2K3 MAP3K21 MAP9 MAPDA MAPK13 MAPK8 MDK MED1 MED15 MED16 MEN1 MEPCE METTL15 METTL16 MGST2 MLEC MOB1B MOCS2 MORC2 MRPL15 MRPL2 MRPL22 MRPL39 MRPL47 MRPL55 MRPS18A MRPS26 MRTFA MSRA MTCH2 MTO1 MTRES1 MYO1D NADSYN1 NAGLU NARS2 NATD1 NAV1 NBDY NCAPG2 NCKAP1 NCOA2 NCOR1 NDUFA5 NDUFB9 NDUFS2 NDUFV1 NEFM NEK6 NEK9 NIF3L1 NKRF NKX2-5 NPEPL1 NPM1 NPTX1 NT5C2 NUBP2 NUBPL NUDC NUDT21 NUP188 NUP42 NUP62 NUP88 NXT1 OGFOD1 OMD ORC5 OSBPL11 OSBPL9 P4HA1 PABPN1 PACSIN3 PAFAH1B1 PARP9 PCBD1 PCBP2 PCK2 PCLAF PCNA PCNT PDAP1 PDE6D PDHA1 PDIA5 PDIA6 PDS5B PFKFB2 PGAM5 PICALM PIGA PIGT PIK3R4 PITHD1 PITPNA PKIB PKP3 PLAA PLCB1 PLEKHG1 PLRG1 PMPCB PNKP PNMA1 PNPO POGLUT3 POLA1 POLD1 POLD4 POLR2B POLR2L POLR3D POMT2 PPAT PPL PPP2R2A PPP4C PPP6R2 PRDX4 PREB PREPL PRKAB2 PRKACA PRKCA PRMT7 PRMT9 PRPF8 PSMC1 PSMD6 PTGES2 PTP4A2 PTPA PTPN3 QKI RAB3IP RABGGTA RABGGTB RAD23A RALBP1 RAPH1 RARA RASA1 RASAL2 RBBP6 RBIS RBM45 RBM5 RCC2 RCOR1 RECQL4 REXO4 RFC5 RFXAP RIC8B RIF1 RINT1 RNASEH2C ROCK2 RPL10 RPL10A RPL14 RPL23A RPL6 RPL9 RPN2 RPP21 RPP40 RPS6KB2 RRP36 RXRA SAMHD1 SAMM50 SCARF2 SCYL2 SDF2L1 SDHAF2 SDHAF4 SECISBP2L SENP6 SEPTIN10 SESN2 SF3A3 SF3B5 SFPQ SFXN4 SGTB SH2D4A SH3BGRL3 SIRT2 SLC16A2 SLC19A1 SLC1A4 SLC1A5 SLC25A19 SLC25A6 SLC30A1 SLC35E1 SLC3A2 SMARCA1 SMARCC1 SMG6 SMG9 SMIM26 SMURF2 SMYD5 SNAP29 SNRPG SORBS1 SOX11 SOX4 SP4 SPAG5 SPATS2 SPCS2 SPINDOC SREK1IP1 SRGAP2 SRPK2 SRSF11 SSBP4 SSNA1 ST13 STAMBP STAT3 STBD1 STEAP3 STX17 STX8 STXBP5 SUCLG2 SUPT20H SUZ12 SWAP70 SYNJ1 TAF6L TAP1 TBC1D2B TBK1 TBX20 TCEAL4 TCERG1 TEPSIN TERF2IP TEX264 TFG TGOLN2 TIGAR TIMCC TIMM21 TIMM8B TLE5 TLN1 TMA7 TMEM109 TMEM126B TMEM165 TMEM181 TMEM209 TMEM68 TMTC3 TOM1L1 TONSL TOR1B TPM3 TPX2 TRIM13 TRIM21 TRIM38 TRIM68 TRMT1 TRMT5 TRPC4AP TSR3 TTI1 TUBAL3 TUBB2A TUSC2 TUT7 TVP23B TWF2 TXNL4B TYMS UBAP2 UBE2R2 UBE2T UBE3C UBP1 UBXN1 UBXN6 UFL1 UHRF1 UQCRB UQCRC1 USE1 USP10 USP11 USP14 VAMP3 VAMP4 VAPB VARS1 VEZT VPS35 WASHC3 WASHC4 WBP11 WBP2 WDR45B WDR48 WDR6 WDR73 WIZ WLS XPO1 XRCC1 XRCC4 YARS1 YIF1A YWHAB ZBTB9 ZC3H11A ZCRB1 ZDHHC17 ZFP42 ZFPM2 ZMYM1 ZMYM2 ZMYND8 ZNF275 ZNF33A ZNF362 ZNF638 ZNF724 ZSCAN5A

Column: pnas.2508237122.sd03.xlsx-Upstream_Regulators-Unnamed_2
Genes (203): ABCB10 ABCB7 ACE2 ACO1 ACVR1C AGT AGTR1 AGTRAP AK1 AKT1 ALDH7A1 APBB1 APC ARID4B ARNT ATM BAG3 BAHCC1 BCL2L11 BCL6 BCO1 BLK BMP4 BNIP3L BTG2 CA9 CAPN3 CD28 CD300LF CD86 CDKN2A CDX2 CEBPA CGA CHD4 CHEK2 CIB2 CLCF1 CLPB CLPP CNOT3 COP1 COPS7B CREB1 CYB561A3 CYP1A1 DDX1 DDX5 DICER1 DNM2 DSCAML1 EGR1 EIF2A EIF4H EP300 EPHX2 EPO EPOR ERN1 ESR1 ESRRA ESRRG ETS1 ETV5 F2 FANCG FBXL5 FBXO4 FDX2 FDXR FECH FMR1 FOS FOXO1 FOXO3 FOXO4 FTH1 FTL FTMT FZD7 GADD45GIP1 GAPDH GATA2 GATA6 GPER1 H1-2 HNF1A HRH3 HSPD1 IDH2 IL1A ILKAP INPP5D INSR IRF6 ISX JMJD6 JUN JUNB JUND KCNIP3 KDM4B KDM8 KLF13 KRT10 LAMB2 LCN2 LDB1 LIPE LMO2 LONP1 MAML1 MAP3K1 MAPK11 MAPK9 MAT2B MEF2C MRTFA MRTFB MSI1 MTA1 MYC MYCN MYOD1 NAE1 NCKAP1L NF1 NFIX NHERF2 NIBAN2 NPPA NRF1 NUBP1 NUP133 PANX1 PARP2 PDZK1 PECAM1 PER1 PES1 PHF8 PHGDH PIM2 PKM POMC PON1 PPARGC1A PRKACA PRKCQ PRL PROM1 PSMD10 PSMD14 PTBP1 RB1 RBPJ RNF187 RNF31 RNF4 RPS6KB1 RPS6KB2 RRAD SCP2 SDC1 SEMA3D SLC16A1 SLC16A2 SLC9A9 SMYD1 SOD1 SP1 SPNS2 SPP1 SRC SRF SRPK2 STAT5A STAT5B SUB1 SULT2B1 SUMO2 SYVN1 TCF20 TDG TFRC THRA THRB TIAM1 TLE3 TMPRSS6 TMT1B TP53 TRPC3 TRPM8 TRPV2 TRPV4 TWIST2 TXNIP UCHL1 UQCC3 WDTC1 YAP1 ZC3H12A

Column: pnas.2508237122.sd03.xlsx-Analysis_Ready_Molecules-Unnamed_1
Genes (516): ABR ACAA2 ACAD11 ACBD6 ACOT8 ACTBL2 ACTC1 ACTG1 ACTMAP ADAT1 ADCY9 ADH5 ADK AGPAT4 AIDA ALAS1 ALDH16A1 ALDH1B1 ALG10 ALKBH5 ALKBH7 ANK1 ANK3 AP5B1 AP5Z1 APEX1 APH1A APOBEC3B ARFGEF2 ARHGAP29 ARHGAP35 ARHGEF16 ARMCX5 ASL ATP2C1 ATP5F1B ATP5F1D ATP5ME ATP5MG ATP5MK ATRIP ATXN2 B3GALT6 B3GAT3 BAG5 BCAS3 BCAT1 BCL11A BET1L BLTP1 BOD1L1 BORCS6 BRMS1L BSG BUD31 C11orf98 C1orf52 CAMSAP3 CARHSP1 CASP6 CASP8 CAVIN1 CCDC12 CCDC174 CCDC22 CCDC86 CCND1 CCNL1 CD2AP CD59 CDC20 CDC26 CDCA2 CDCA5 CDH5 CDK19 CDKL5 CELF1 CENPQ CEP120 CHAMP1 CHD6 CHMP1A CIB1 CIRBP CLASP2 CLGN CLINT1 CLN6 CLPB CLPP CNN2 CNN3 COBL COL25A1 COMT COMTD1 COPS7A COQ3 COQ5 CORO1C CRBN CTTNBP2NL DCP1B DCTN2 DDT DEK DERL2 DGCR8 DHCR24 DHDDS DIAPH3 DIP2C DLD DMAC2 DOP1A DSG2 DTX3L DYNLRB1 E2F4 ECD ECI2 ECSIT EDF1 EEF2K EFR3B EIF1AX EIF2AK1 EIF4A1 EIF4E EIF4EBP1 EIF4H ELAVL2 EMB EMC10 EMC2 EMC8 EML2 EML3 EML4 ENO1 ENPEP ENPP1 ENTR1 EPB41L3 EPC2 EPPK1 ERC1 ESRRB ETNK1 EXOC1 EZR FAS FBXW4 FGFR1OP2 FKBP14 FMNL2 FOXA1 FRMD6 FTH1 FXN GABARAP GALT GAPDH GARRE1 GATD1 GCA GIPC1 GLIPR2 GLOD4 GMPR2 GNPDA1 GOLGA7 GPATCH1 GPKOW GPX4 GPX8 GSTA4 GSTP1 HCFC1 HDAC9 HDHD3 HECTD3 HEMK2 HES1 HINT2 HMOX1 HNRNPH2 HOXB9 HS1BP3 HSPA8 HTATIP2 HYCC1 HYOU1 IAH1 IDH3A IFT52 IFT70A IK IKBKB IMMT INPP5A IPMK IQGAP3 IREB2 ITPK1 ITPRIP JMJD1C JMY JPH1 KATNA1 KBTBD11 KCTD1 KIAA1143 KIAA1217 KLF9 KMT2A KNSTRN KRAS KRI1 L2HGDH L3MBTL3 LAMA5 LAMB1 LAMP2 LAMTOR5 LGALS8 LIMK2 LMCD1 LMF1 LMOD1 LPCAT2 LRCH1 LRRC59 LRRC8A LRRC8E LSM12 LSM8 LTO1 LUC7L LUZP1 MAD1L1 MAEA MAK16 MAP9 MAPT MARCKSL1 MBNL1 MCRIP1 MEAF6 MED4 MEN1 METTL8 MICB MIER2 MKS1 MLXIP MOCS2 MOV10 MOXD1 MPC2 MPI MRPL11 MRPL22 MRPL52 MRPL55 MRPL9 MRPS16 MRPS18B MT-ND3 MTFP1 MTPN MTRES1 MTRF1L MTX2 MYG1 MYH10 NABP1 NAF1 NCOA2 NCOR1 NCOR2 NDFIP1 NDUFB1 NDUFB10 NDUFB9 NDUFV1 NEURL4 NEXN NFIA NIPSNAP1 NISCH NOL8 NPEPL1 NPM1 NQO2 NRF1 NRP2 NSD1 NSUN6 NUBPL NUDT19 NUP62 NUSAP1 OMD OXCT1 P4HTM PABIR1 PABIR2 PABPC1 PAK4 PARD3 PARG PAWR PBX1 PCBP2 PCID2 PCK2 PCYT2 PDAP1 PDHA1 PDHB PDHX PEDS1-UBE2V1 PEX14 PIAS3 PICK1 PITHD1 PKIB PKM PKP4 PLCB1 PLEKHA1 PLEKHA7 PLEKHM2 PLXNA2 PNPO POLD3 PPFIBP1 PPM1E PPP1CA PPP1R18 PPP2R1B PPT1 PRDX1 PRKCE PRKCZ PRMT1 PRMT2IP PRRC2A PSMC4 PSME1 PTBP1 PTP4A2 PTRHD1 PUM2 PUS7L PVR QKI QPRT RAB27A RAB34 RAB5B RAD1 RAN RANBP10 RANBP17 RANGAP1 RBMS1 RBP4 RERE RFT1 RIC8A RLIG1 RNPEP RPL10A RPL14 RPL18 RPL37A RPL6 RPS19BP1 RPS27 RPS29 RPS7 RRP36 RTCB RTF2 RXRA SAC3D1 SAMD1 SCARB1 SCARF2 SCO1 SDC2 SDHAF4 SDSL SELENOS SEPTIN3 SETD6 SF1 SF3A3 SGTB SH3GLB2 SHARPIN SIKE1 SIPA1L2 SIRT1 SLAIN2 SLC12A7 SLC16A1 SLC19A1 SLC47A1 SLC4A2 SLC4A7 SLC7A1 SLC7A6 SLTM SMAD5 SMARCAD1 SMG8 SMIM26 SMURF2 SNAPC1 SNX3 SOX11 SPAG7 SPART SPCS1 SPECC1L SPTAN1 SRSF11 SRSF4 STARD13 STAU1 STBD1 STEAP3 STK11 STOML2 STUB1 STX17 STXBP5 SUCO SV2A TAF15 TBC1D14 TBPL1 TCEAL8 TCF20 TCOF1 TEAD1 TEFM TERF1 TFRC TGM2 TIAM1 TIMM29 TJAP1 TKT TMEM11 TMOD1 TMOD2 TMUB2 TOGARAM2 TOM1L1 TPD52L1 TPM1 TPM3 TPP1 TPR TPX2 TRA2B TRIAP1 TRIM13 TRPC4AP TRPT1 TSPYL1 TTC9C TTI2 TUBB6 TUSC2 UBA2 UBE2E2 UBE3D UBQLN4 UBR3 UBXN6 UBXN7 UNK USP10 USP19 VAT1 VPS25 VPS28 VPS72 VRK1 VWA8 WDR62 WDR87 WIPF2 XRCC3 ZBTB11 ZBTB34 ZBTB43 ZC3H15 ZFAND5 ZMAT2 ZMYM1 ZNF207 ZNF316 ZNF507 ZNF544 ZNF552 ZNF622 ZNHIT2 ZSCAN21 ZWINT

Column: pnas.2508237122.sd04.xlsx-Regulator_Effects-Unnamed_3
Genes (5): CD40 MEF2D THEM6 TP53 TRAF7

Column: pnas.2508237122.sd04.xlsx-Analysis_Ready_Molecules-Unnamed_1
Genes (1008): AAAS AARSD1 AASDHPPT AASS AATF ABCC4 ABCF1 ACAA1 ACAD11 ACADL ACADM ACIN1 ACOT8 ACTMAP ACTR10 ACTR1B ADAM10 ADAM9 ADAR ADAT1 ADCY9 ADK ADNP2 ADSL AFG3L2 AHCYL1 AIDA AIFM1 AIMP2 AKAP1 ALAS1 ALDH16A1 ALDOA ALG10 ALKBH5 AMOT ANAPC11 ANAPC7 ANK1 ANK3 ANKRD11 ANKRD13A ANKRD13C ANKRD46 ANO10 ANTKMT AP2B1 AP5B1 APH1A APOO APPL2 ARCN1 ARFGAP2 ARFGAP3 ARGLU1 ARHGAP27 ARHGDIA ARID2 ARL14EP ARL2 ARL6IP1 ARMCX5 ARNT ARPC1A ARPP19 ARVCF ASH2L ASMTL ATAD1 ATAD3A ATF2 ATG16L1 ATL3 ATM ATP2C1 ATP5MK ATXN2 AURKA B2M B3GALT6 B9D1 BACH1 BAG3 BAIAP2 BAX BCAT1 BCLAF1 BCOR BCS1L BDH2 BECN1 BET1L BLTP3A BMP2K BOD1L1 BRD1 BRD3 BRK1 BSG BUD31 C1orf52 C4orf17 C5 C7orf25 CA8 CABIN1 CALCOCO1 CALU CAMK2B CAMK2G CAMKK1 CAMLG CAMSAP2 CAMTA2 CAPRIN1 CARD19 CARNMT1 CASP6 CASP7 CBFB CBR4 CC2D1B CCDC12 CCDC127 CCDC32 CCDC86 CCDC90B CCDC93 CCNB2 CCND1 CCNL1 CCP110 CD2AP CD47 CDC20 CDC42EP3 CDCA5 CDCA7L CDCA8 CDK9 CDKN2AIP CDV3 CELF1 CENPB CENPC CENPQ CEP170 CEP43 CEP85 CEP97 CERT1 CETN2 CFAP36 CGREF1 CHCHD2 CHEK1 CHMP2A CHTF18 CIRBP CIT CKAP2 CKAP2L CKB CLASP2 CLIP1 CLN6 CLTB CMC1 CMTR2 CNNM3 COA3 COL5A1 COMMD10 COMT COPS7A COQ5 COQ6 CORO1C CORO2A COX14 COX4I1 COX6C COX7A2 COX7A2L COXFA4 CPSF3 CPSF6 CRAT CRBN CRELD1 CRK CRNKL1 CSNK1E CSNK2A1 CSPP1 CSTF2 CTNNAL1 CTNNBL1 CTNND1 CTPS1 CTSC CTTN CTTNBP2NL CUX1 CYC1 DAB2 DBNDD1 DBNL DCAF13 DCP1A DDAH2 DDT DDX19A DDX21 DDX27 DDX39A DDX3X DDX41 DDX52 DECR1 DECR2 DGKH DGKZ DGLUCY DHCR24 DHDDS DHRS3 DHX30 DHX32 DHX37 DLG2 DMXL1 DNAJB11 DNLZ DNM2 DNMT1 DNTTIP2 DOCK8 DRAP1 DSCC1 DSG2 DSTYK DUS3L DXO DYNC1LI2 DYNC2H1 DYSF ECD ECSIT EDF1 EEF1A1 EEF1B2 EHD4 EHMT2 EIF2AK1 EIF4A2 EIF4A3 EIF4B EIF4EBP1 ELAVL1 ELAVL2 ELK1 ELMOD2 ELOC EMC2 EMC7 EML4 EPC2 EPHA5 EPS15 ERC1 ERGIC3 ERICH1 ERLEC1 ESPL1 ESRRB ETFA ETNK1 EXO1 EXOC5 EXTL3 FABP5 FAIM FAM107B FAM135A FAM171A1 FAM32A FAM3A FAS FASTKD4 FAT4 FBXL20 FBXO30 FCF1 FDFT1 FECH FERMT2 FGD4 FKBP5 FLG FLII FNTB FOXA1 FOXC1 FRA10AC1 FTSJ3 FXN FXR2 GAL GALNT11 GALNT16 GALT GARRE1 GATD1 GCLM GCN1 GDE1 GEMIN2 GEMIN4 GGNBP2 GHDC GIPC1 GLE1 GLIPR2 GLO1 GLS GLUL GNPDA1 GOLGA4 GOLGA5 GOLGA7 GOLGB1 GOLM1 GOLT1B GOPC GORASP2 GOSR1 GPALPP1 GPAT3 GPAT4 GPATCH11 GPC1 GPR50 GPRC5A GPS2 GPT2 GRAMD1A GRIPAP1 GRSF1 GSN GSR GSTA4 GSTP1 GTF2E1 GTF3C1 GTPBP2 GUCY1B1 GUK1 H1-3 H2BC14 HADH HAUS3 HAUS7 HDAC2 HDAC9 HDGFL2 HDIP1 HEBP1 HEBP2 HEXA HIBCH HID1 HK2 HMG20A HMGCL HMGCR HMGCS1 HMOX1 HNRNPH2 HNRNPU HOMER2 HOXA10 HOXB9 HPS6 HRAS HROB HSP90AB1 HSP90B1 HSPA8 HSPD1 HSPE1-MOB4 HTATIP2 HYKK IAH1 IDH3A IFT38 IFT54 ILK INPP5A INSIG2 INTS4 INTS8 INTS9 IQGAP3 IQSEC1 IRGQ ISL2 ITCH ITPKC JMY JPT1 JUN KATNA1 KCMF1 KCTD1 KGD4 KIAA1143 KIAA1191 KIAA1217 KIAA2013 KIF13B KIF15 KIF1A KIF2C KIF5B KIF5C KIFBP KIN KLRG2 KMT2A KMT2B KNSTRN KRAS KRI1 KTN1 L3MBTL2 LAGE3 LAMB1 LAMB2 LAMC1 LAP3 LARP1 LCLAT1 LDB1 LDHA LGALS8 LIMD1 LIN28B LMAN1 LMNB2 LONP2 LRRC1 LRRC8E LRRFIP1 LRWD1 LSM12 LSM14B LTV1 LXN LYPLA2 LZIC MACF1 MADD MAGED2 MAK16 MAN2C1 MAP2 MAP2K2 MAP3K2 MAP3K20 MAP4 MAP4K4 MAP9 MCCC1 MCMBP MCU MDH2 ME1 MECR MED12 MED27 MEIS2 MEN1 MEPCE METTL15 MICAL3 MICALL1 MICOS13 MIGA1 MIPEP MOCS2 MOCS3 MOSPD2 MPC2 MPG MPHOSPH8 MPP2 MRPL10 MRPL2 MRPL22 MRPL4 MRPL41 MRPL55 MRPS12 MRPS14 MRPS21 MRPS28 MRPS35 MRPS7 MRTFB MSL3 MSN MSTO1 MTF2 MTFP1 MTFR1 MTG1 MTR MTREX MTRF1L MTRR MTX3 MVB12A MYBBP1A MYBL2 MYD88 MYH10 MYH14 MYO19 MYO1E MYO5A MYO9B MYORG MZT2A NACA NAGK NANP NAPA NARS1 NASP NATD1 NCOA7 NCSTN NDC1 NDE1 NDUFA6 NDUFAB1 NDUFAF1 NDUFAF7 NDUFB7 NDUFB9 NDUFS2 NDUFS7 NDUFV1 NECTIN3 NEDD4 NEDD8 NELFB NELFCD NEMF NFIA NFX1 NHERF2 NHSL1 NIPSNAP1 NISCH NME4 NME6 NMT1 NOA1 NOB1 NONO NOP56 NPC2 NQO1 NRDC NRDE2 NRF1 NSA2 NSD1 NSD3 NSUN2 NT5C3A NUBP2 NUFIP1 NUP133 NUP188 NUP210 NUP50 NUP62 NUP98 OCIAD2 ODF2 OSBPL6 OTUB1 P2RY14 PABPC1 PACSIN2 PAFAH1B3 PAK1IP1 PAN3 PAPOLG PARP9 PATL1 PATZ1 PAWR PBRM1 PBX1 PCBP1 PCBP2 PCCA PCID2 PCNA PCNT PDAP1 PDE8A PDHX PDIA6 PDLIM5 PDLIM7 PDPK1 PDS5B PEX13 PEX14 PFDN6 PHACTR2 PHC1 PHC2 PHF5A PHKB PHPT1 PIBF1 PICK1 PIEZO1 PIGG PIK3R2 PIR PISD PITHD1 PJA1 PKIB PLAA PLCB1 PLCG2 PLCH1 PLEC PLEKHA1 PLK1 PLPP6 PLS3 PMM2 PNPLA4 POGLUT1 POGLUT2 POLD1 POLD3 POLR1A POLR2B POLR2C POLR2E POLR2J POLR2L POLRMT POMGNT2 PPFIBP1 PPIG PPIH PPIL1 PPIL3 PPM1A PPM1D PPOX PPP1CA PPP1R13L PPP1R14B PPP1R14C PPP1R21 PPP1R37 PPP2R5C PPP4R3B PPP5C PPP6R2 PPT1 PRKAA1 PRKAR2A PRKCE PRKCSH PRKCZ PRKRA PRMT1 PRMT2IP PRMT5 PRORP PRPF18 PRPF40A PRPF6 PRPF8 PRPSAP1 PRR3 PRRC2C PSAP PSMD9 PSTPIP2 PTAR1 PTGES2 PTGR2 PTOV1 PTP4A2 PTPRG PTRH2 PUF60 PUM2 QPRT RAB11FIP1 RAB11FIP2 RAB18 RAB24 RAB5A RABEP1 RAC3 RACK1 RAD51C RAN RANBP6 RARS1 RASAL2 RB1CC1 RBBP5 RBBP6 RBCK1 RBM26 RBM3 RBM34 RBM4 RBP4 RCN2 RDH11 RDH14 RDX RECQL4 REEP2 REEP5 RELCH REPS2 RETREG3 REXO4 RFT1 RFX5 RIC8A RIOK3 RNASEH2C RNF10 RNF167 RNF2 RNGTT RO60 RPAP2 RPF2 RPL14 RPL15 RPL18A RPL26 RPL29 RPL37A RPL4 RPL6 RPS29 RPS4X RPS6 RRBP1 RRP1 RRP36 RRP7A RSRC1 RTF2 RTL8C RXRB SACS SAMD9 SASS6 SCAND1 SCARB1 SCARF2 SCRN3 SDHAF1 SDHAF2 SDHAF4 SEC23B SELENOF SELENOS SENP1 SEPTIN6 SERINC1 SETD1A SETD3 SETD7 SF3A3 SF3B1 SFSWAP SGTB SH3BP4 SH3PXD2A SHCBP1 SIL1 SIMC1 SIPA1L2 SIRPA SIRT2 SLAIN2 SLC12A2 SLC17A5 SLC19A1 SLC1A5 SLC25A19 SLC35A4 SLC39A11 SLC39A14 SLC43A2 SLC4A2 SLC7A6OS SLK SMAD5 SMARCA5 SMARCC1 SMARCC2 SMARCD1 SMARCD3 SMG8 SMG9 SMNDC1 SMPDL3B SMU1 SNF8 SNRPC SNX17 SNX3 SOD2 SOX11 SPAG1 SPAG7 SPCS2 SPTAN1 SREK1 SRP72 SRSF4 SSBP4 SSR4 STK10 STK17B STK38L STT3B STX17 STXBP1 STXBP5 SUB1 SUCLG1 SUCLG2 SUDS3 SUN1 SYNJ1 SYS1 TAF15 TAF6L TAP2 TARS3 TBC1D2B TBCC TBK1 TBL1X TCEAL4 TCF20 TCTN3 TDRKH TEAD1 TFRC TGM2 THEM6 THOP1 THUMPD1 TKT TLE5 TM9SF4 TMBIM6 TMEM115 TMEM123 TMEM165 TMEM205 TMEM242 TMEM256 TMEM41B TMEM65 TMEM87A TMOD1 TMOD3 TNFRSF10B TNRC6A TOM1 TOM1L1 TOMM7 TOP2A TOPBP1 TP73 TPM1 TPM3 TPR TRAPPC12 TRIM13 TRIM21 TRIM27 TRIM33 TRIP4 TRMT2B TRPC4AP TRUB1 TSC2 TSPAN13 TSPYL1 TTC1 TTC38 TTF1 TUB TUBB3 TUSC2 TWNK TWSG1 TXNRD1 UBA5 UBALD1 UBE2H UBE3D UBL7 UBXN6 UFD1 UGGT1 UHRF1 ULBP2 ULBP3 ULK3 UNC119 UNK UPF2 USE1 USP14 USP15 USP3 UTP3 UXS1 VAMP3 VAMP8 VHL VMA21 VPS11 VPS13A VPS37A VPS4A VPS52 VPS54 VPS72 VRK1 WASF1 WASHC5 WBP2 WDHD1 WDR36 WDR43 WDR44 WDR46 WDR48 WDR59 WDR75 WDR87 WDTC1 WLS WWOX XPC XRCC3 XRN2 YEATS2 YIPF3 YTHDF1 ZBED1 ZBTB11 ZBTB34 ZC3H14 ZC3H15 ZC3H18 ZDHHC13 ZFAND3 ZFAND5 ZFP42 ZFPM2 ZIC2 ZMAT2 ZMIZ1 ZMYM1 ZNF185 ZNF217 ZNF552 ZNF580 ZNF592 ZNF609 ZNF629 ZNF703 ZNF706 ZNF724 ZNF768 ZRANB2 ZWINT
